Paper: PMC8455958
Gene lists read by software from the paper's tables and supplementary files (Rummagene). Names were converted to human gene symbols, whatever the organism studied; row order is not kept.

Column: Data_Sheet_1.docx-0-mRNAs
Caption: 173 genes (12 lncRNAs, 25 miRNAs and 136 mRNAs) was established (Figure 3A and **Supplementary Table 1**)  Click here for additional data file
Genes (136): TMEM200B, SPRY4, ESCO2, SH2D2A, ARK2C, SLC25A27, SNAP25, LDLRAD3, POU2F2, EZH2, RSRP1, RUNX2, TRIM36, INTS6L, MXD3, TXLNB, SIRAL2, NETO2, SIPA1L2, USP46, EGLN3, OLFML2A, SLC16A1, LDLR, TLL1, RFLNB, APBB3, POLQ, BRIP1, ADM, BAZ1A, CDKN2C, KAT2A, PDE7A, NGF, PFKFB3, CNTNAP1, OTOGL, ANLN, LMTK1, TCIM, COL5A2, ANKRD13B, SEL1L3, KCNN4, SLC2A3, FHOD1, CCND1, ELAPOR1, CDK5R1, FOXF1, MAP3K12, FJX1, PHLDA3, ADGRG2, PITPNM3, NHSL1, PSTPIP2, MAPK11, CLCN5, NRARP, LY6E, NPHP3, PTHLH, PMEPA1, MYBL1, INSR, CBFA2T3, LIMD2, TET3, GBP1, RASD1, E2F8, AASS, SNCG, SLC25A37, UNC5B, CREB5, IRF4, SNRNP70, IRX3, ZNF395, SLC41A2, PFKFB4, VPS13D, KIF21B, KIFC2, ARL10, AHNAK2, STC2, VKORC1, RELT, IKBIP, KLHL3, PXDN, APLN, HECW2, GJC1, SERPINB9, BMP6, TSC22D3, KCNJ2, PRDM1, ACSL4, CORO1C, PLAGL1, TNFAIP3, KMT5C, GRB10, UXS1, TCF4, CELSR3, VEGFA, ATAD5, SCD, MYO9B, NDRG1, TNFRSF10B, PREX1, SCARB1, DNA2, FBXO41, DTX2, SCARA3, GRIN2D, SOX11, CCND2, BDNF, WNK3, LRRC41, CAPN15, TSPYL2, MYEOV, AURKB, AMT, SIX1

Column: Data_Sheet_1.docx-1-Gene_Symbol
Caption: 173 genes (12 lncRNAs, 25 miRNAs and 136 mRNAs) was established (Figure 3A and **Supplementary Table 1**)  Click here for additional data file
Genes (78): CELSR3, APBB3, SIPA1L2, INSR, TSPYL2, SEL1L3, EZH2, RFLNB, PRDM1, OLFML2A, NHSL1, MAP3K12, MYO9B, IRF4, FHOD1, TRIM36, HECW2, MXD3, EGLN3, GRB10, NDRG1, KAT2A, POLQ, CDKN2C, PLAGL1, FBXO41, CCND1, CAPN15, POU2F2, PHLDA3, TCF4, APLN, NETO2, CNTNAP1, BDNF, LIMD2, RUNX2, TCIM, SLC25A37, MYBL1, BRIP1, SNRNP70, SH2D2A, ELAPOR1, OTOGL, TSC22D3, TLL1, KMT5C, UXS1, ZNF395, SPRY4, RELT, PREX1, DTX2, GRIN2D, DNA2, SIRAL2, SLC2A3, VPS13D, AURKB, KCNN4, UNC5B, SLC25A27, RSRP1, ANLN, VKORC1, ATAD5, KIFC2, BMP6, TNFRSF10B, SIX1, INTS6L, PTHLH, RASD1, USP46, ANKRD13B, NPHP3, CLCN5

Column: Data_Sheet_1.docx-3-Gene
Caption: 173 genes (12 lncRNAs, 25 miRNAs and 136 mRNAs) was established (Figure 3A and **Supplementary Table 1**)  Click here for additional data file
Genes (6): ICOS, ELAPOR1, CXCL13, PDCD1, MME, BCL6
